Source: Rummagene, which extracts columns of genes from supplementary tables. Genes are given as human symbols even where the study used another organism, and not in the table's order.

Genes (1945): CYB5B HNRNPAB LASP1 PCBP1 HNRNPH3 RTCA ARF1 SERPIND1 RPL24 ATL3 CHMP4B NUCB1 SF3B4 SAR1B FKBP1A PCYOX1 STOM CBFB NIPSNAP1 SBDS HADH AKR1B1 HSP90AA1 SNX12 MATR3 ENAH PGK1 SNX2 USO1 VPS29 ITGA2 SLC25A13 NAGK MRI1 EEF1E1 BAIAP2 COPS7A MAGT1 MSN H2BC1 VIM PRDX5 DUSP3 YBX3 HBB ACADVL APOA2 PSMB3 MRPL37 ETFB SERBP1 NDUFA10 MOV10 XPNPEP1 EMC1 COLGALT1 CTBP1 BCAP31 MACROH2A2 TMX3 SAFB EIF4A1 ATP5F1C MRE11 ECHS1 PPIA BLMH FKBP4 CKMT1A SORBS3 LRG1 HMGB2 COL12A1 EIF2S3 COMMD9 TECR ATXN10 RAP1B TUBB2A COPG1 DTYMK ARPC5L EDF1 EPHX1 SERPING1 VASP COPS4 DNAJB1 CMAS LARS1 NSF SERPINB5 ALDOC CNBP YWHAZ GNG12 BZW2 HCFC1 NDUFB4 PGAM1 ACTC1 DAD1 POLDIP2 APOL2 FAF2 CHMP1B FUCA1 GIPC1 PYGB EIF3L TMPO RAD23B PBDC1 PSMA4 SEPTIN2 STX6 EPB41L1 KCTD12 TUBA1C PSMB1 RPS3 SF3B2 RPA3 HSPA9 CTHRC1 NID1 XRN2 CFD CLINT1 YWHAQ OXSR1 CPNE3 ADH5 PRXL2A SFN NSUN2 DNM1L PLD3 BAG6 HNMT FIP1L1 ANXA5 HPX RPRD1A HLA-B NME1 PRDX2 G3BP2 ATP5F1B HSPA1B EIF2AK2 PCBP2 ATP6V1E1 C4B TPM3 CKAP4 CNN1 TWF2 BAX DCTD FNTA PPCS PSMC2 USP10 TMED5 COL14A1 PSMC4 PLOD1 UBQLN2 UBE2N KGD4 SACM1L GCDH CALU GLA SERPINB6 RPL37A SAMHD1 INF2 TIA1 POR SLC25A3 PSMA6 ABCF1 GANAB COX5B S100A13 ITGAV CSTB CAPRIN1 GUK1 MYH9 PDP1 DKC1 APCS TMX4 HP PDS5B EMC2 PAFAH1B2 PGM3 GNB2 SNX27 XPO7 CALM3 CTTN H1-2 MGP RRAS DARS2 FDPS LANCL1 MCM3 CCT8 COASY MTAP NACA SARS1 PYM1 PLBD1 FHL1 UBQLN1 RAB14 TMEM109 IDH1 EWSR1 PTER SRRM2 GLUL LAP3 APEX1 SFXN1 SON RPL32 CHID1 TPSAB1 HNRNPL GPI SNRPG PMPCB LHPP ACTA2 FBL SF3B1 AHCYL1 LRRC59 PCNP CAPS PHB1 PML UBE2I RPL5 SERPINF1 DEFA3 TMED10 PEPD CKB ACAA1 GNPDA1 VARS1 EIF3E SERPINA3 SRSF6 EIF3B DPP3 PARP1 SUCLG1 RBMX USP7 RNH1 PGRMC1 EMILIN1 STAU1 SEPTIN9 CCDC6 ALDOA RPS28 ATP6V1B2 TMED2 MCM5 NCKAP1 ATP1B3 RECQL NRAS CLTC CSNK2B LUC7L2 DPP7 IST1 CPPED1 NDUFA2 ANXA6 TAF15 EHD4 PABPC1 CST3 PNN PGAM5 ATAD3A EFTUD2 RNF213 FLOT2 RPL21 TLN1 HP1BP3 ISYNA1 TOP1 DHX9 NDUFV2 UQCRC1 HDHD5 AP1G1 TPD52 NAP1L1 CTNNB1 PSMG1 YWHAH UBE2L3 IDH2 CPT2 PLIN3 PYCARD NANS IGLL5 HEXA EIF3K BST1 CRIP2 CLEC11A EIF4E EIF5A TRIM29 ACIN1 PCK2 CBX3 PYCR2 RAB18 ZYX PRCP GAPDH TBCB EHD2 BCAM KRT1 RIGI MYO1C AP2M1 ARSA PTGES3 CMBL CCDC47 MRPL49 SLC25A12 UMPS PFKL GSTK1 HUWE1 IGFBP7 DCTN2 IARS1 PTMA BYSL MAT2B RCC1 RCC2 TNPO1 VAT1 YWHAB PLIN4 PPP2R5D MYO6 NAGA HTRA2 RPL36A ACO1 RBP1 RPL13 EXOSC4 IQGAP1 HDHD3 CORO1A MTCH2 SFXN3 ANG LAMTOR1 FABP4 TOLLIP PSMA5 TMX1 NAP1L4 PRDX4 EIF3I DLAT RBM14 ILF2 SLC1A5 H2AZ2 IPO9 GLOD4 RPS24 MCCC1 NUDT3 AHNAK PCCB SMC3 OLA1 OGDH ARPC5 ASPH PMVK GLYR1 ATIC H1-10 GNS HSPA5 MTA2 UROD AK3 ITGB1 SRSF1 WBP11 LBP MTPN ARCN1 ACOT1 TRIM28 PPP1R12A PGLYRP2 GLB1 SGSH CRYAB S100A9 IPO5 ELAVL1 SPARC UGDH CAPG SNU13 SDCBP HDGFL3 BRIX1 RAB8A SRSF9 MFF ACADM RAB11B CD99 CDC5L TG SORD GMPPB SNX1 USP14 FKBP5 FARSA ACADS IRF2BPL LAMP2 RAD50 DDOST GSS ITIH2 RPS19 MTDH NUDT4 ARPC4 TUBA1A PAXX SNRPA HNRNPUL2 LAMP1 PLIN1 RTCB CTSC TOMM40 PPP1CB CRYZ HSPA8 VAMP8 PRKDC RABL6 RAN PARVA GARS1 GPX1 EIF6 A1BG LYPLAL1 TMEM43 DENR HNRNPU AK1 RPL7 SAE1 HSP90AB1 MGMT ITGB4 CTSG PGD CALR ENOPH1 CANX ECHDC3 RACK1 SUCLG2 ARHGDIA PSMD2 SART3 H3-3A GOT1 COL6A2 EVL MRPS22 AFG3L2 RPL13A ECHDC1 AGO1 SH3GL1 UNC45A DSP ZPR1 PSMD7 GFPT1 SRM VCP DNM2 DEK RPS4X CPA3 PMM2 EIF1 UCHL3 SLIRP HSPB1 TXN ABCE1 RPL11 PABPC4 ACTL6A PPM1G FGG OLFML3 S100A7 RPS5 BPNT1 HIBADH HLA-A OPLAH TMED1 EMD NAE1 STIP1 TCOF1 NUP93 HRG RPL36AL LGALS1 PSMD14 MANF DYNC1H1 PRKACA RPS15A THY1 PIGR ABHD12 CSRP1 RPS20 PRPF4 F11R RAB10 HADHB HMGB1 TIMM9 TP53BP1 FLNB PPA1 MACROH2A1 COL4A2 BASP1 CPNE1 LXN PLEC ADPRS CCAR2 CCT2 APOA4 LONP1 ZMPSTE24 LDHB RPS8 RPS18 DBI PRNP DAP3 PDIA4 ALDH1B1 DPYSL2 ITPA SF3A1 FUBP1 GAR1 MCU CHLSN S100A4 DRG1 SF3B3 GCA CYB5A SH3BGRL LPP RPS12 KRT18 COL4A1 H3-7 U2AF1 FKBP2 NDUFA8 TRA2B IRF2BP2 GRHPR CDH13 CALB2 EIF4H STX7 CORO1B PAFAH1B1 PRPF8 ANP32A IARS2 SRP14 DERA HNRNPA1 FBLN5 RPS15 AGRN GMPPA CS FOLR2 PGM1 MYLK SPCS2 LUM BLVRB PON2 UFC1 PSMA1 HADHA DUSP23 BANF1 ACADSB DPYSL3 S100A8 RBM12B ACLY DUT MYL12A HNRNPH2 MRC2 TRMT112 RPS11 GNAS MRPL38 WDR1 DIABLO AP2B1 RNPEP NDUFS6 NHP2 SEC11A ACTR1B COL3A1 KPNA4 DDX39B RRBP1 LGALS9 DFFA GTF2I GGT5 GSTP1 BTF3L4 EIF3C PSMB7 PACSIN2 RALA EEF2 SSBP1 MYG1 SHMT2 LMAN2 SPTAN1 PADI2 CNOT12 DDX1 DDX5 BGN SERPINH1 PYGL PDXK A2M COL5A1 THRAP3 PSMB8 TXNRD1 DDX19A VPS25 PPT1 SELENOM TGFBI RCN2 CA1 POLR2H LAMA5 OAT CRYL1 CHP1 HLA-DPA1 FKBP3 SNRPA1 PPM1F PTBP1 PARK7 COX7A2 HSPB6 ACP1 TUBG1 MNDA RBFOX1 SOD2 WASF2 C1QA ETHE1 FHL2 DDI2 LETM1 H2AC20 GLG1 ATP6V1C1 PSMB5 EIF4A2 SF3B5 PPIB PURB PRDX3 AK4 ESD NHERF1 PFKP SDHA ERGIC1 SF3A2 PPP1CA TAGLN PPP1R9B MAN2B1 PIP UBE2M CAP1 LRPPRC ACTN1 NDUFB10 NDUFS3 FSCN1 TOMM22 TXNDC17 PIN1 NDUFB9 PRDX1 APOH DGLUCY DNAJA2 CNN3 DAZAP1 GPD2 C9 EML2 SAA4 EHD1 NDUFS5 CAD FLII CFB CTSH TTLL12 MAP2K2 ADD1 SNX9 ELOC RPS9 MAVS CAPZA2 TKT SMU1 UFL1 LIN7C VAPA EML4 MMUT NIPSNAP2 VCAN LYPLA2 RPS16 CAV1 DECR1 HACD3 GOT2 RPL14 PRKCSH NONO PRKRA TRIM25 PSME1 CD14 ELOB RPS2 CDK5RAP3 ASS1 PSMB4 PSMC3 ORM1 PDCD6 ARPC3 MRPL41 ACTR3 LDHA RBBP7 THUMPD1 USP39 H2AX PSMD12 CFH SEPTIN8 RPL34 SDF4 CSRP2 AZGP1 SEC61B FN3KRP CAPZA1 AIF1 RAB1A SNRPD2 RPL17 PSMA3 COL11A1 FERMT3 TMSB4X FAU AGK PAIP1 RAP2B RPL8 TPM1 MSI2 HEBP2 C1QBP RPL27 MCCC2 PDIA3 CMA1 SSB DDAH1 AIMP1 HS1BP3 FUBP3 NDRG1 GMPS GSTM5 SNCG RPL9 OCIAD1 NADK2 COL1A2 PUF60 CRKL COXFA4 ALDH4A1 CELF1 GSDMD ITIH1 YWHAG SUMF2 RSU1 YWHAE THYN1 MRPS23 GSPT1 ALDH6A1 PKM EZR NPC2 SRSF11 F2 TOP2B HMGCL ACTB LEMD2 LMNB1 ERLIN2 NDUFS4 PSMB2 KHDRBS1 RPL12 GCN1 CAMP EIF3H PCCA EEF1B2 ARF4 DCPS ENO1 VAMP3 ATP5PO ERO1A AP3B1 CAPNS1 OAS3 VDAC3 NME3 CDIPT RANBP1 ATP6V1A LMNB2 SSR1 CPVL AGR2 ECI1 ALAD DYNC1LI2 RALY RPS17 PPP2CA SOD3 PRDX6 HK1 LAMB2 TUBB4B PLPBP HMOX2 ADRM1 ACOT13 NAXD PEA15 COL6A6 RBM39 NPLOC4 HNRNPR STARD10 PFAS SEC31A RPL7A MRPL22 PAFAH1B3 TMED7 SEC61A1 TXNDC12 CTNND1 NUCKS1 CNPY2 RPL35 CSTF1 NCLN RDX PSMD4 TMED9 PSME3 DDX17 HNRNPA3 MFAP5 FAHD1 SCRN2 SMARCA5 SEC23B PC NDRG2 TES HEXB HNRNPA2B1 HLA-DRA PYCR3 NUDT21 DDX46 SF3B6 AKR1B15 GNB1 ARF6 CIRBP LACTB2 EEF1A1 ACOT9 RPL15 ORM2 MOB1A XPO1 SNRPD3 UQCR10 RNASET2 QDPR NAPRT GSTM2 RPS7 DDX21 SAP18 SCFD1 MCM4 RAB1B MAPK1 CCT7 CAT CCT4 DDAH2 TIMP1 ATP5PD MAPRE1 ASPN THOP1 HSD17B8 EIF3G G6PD COL5A2 RPL30 LUC7L TSNAX FBLN1 MIF RPS27L ITIH4 PURA MARCKS TUBB CSNK2A1 HCLS1 MYDGF CDKN2AIP TPT1 TUBA4A FABP5 MTHFD1 PLS3 CYRIB GPS1 LSM14A PDCD10 LSP1 PDCD6IP COL18A1 UGP2 CP VPS35 PSMD6 ALDH7A1 ZNF185 LTA4H RPL36 AP3S1 LYZ AGT SLC25A5 FABP7 CALML5 HNRNPH1 NIPSNAP3A PTGIS UPF1 HNRNPUL1 MAOB BID DES SMC1A RAVER1 MICOS10 RPS6 YTHDF2 CRK HLA-C GBP1 CHCHD3 EIF4B VPS26A LMNA LSM6 B2M PDLIM5 HINT2 PEBP1 RANBP3 RPL35A ARHGAP1 VPS4B UBAP2L GART UBE2L6 S100A10 SLC25A10 FGA LAMC1 ALDH9A1 PRRC1 STK24 MESD RPL31 C1QB HEBP1 AIFM1 UBA1 NES HSPD1 IPO7 PTGES2 ABHD11 JPT1 RPS23 DCN TOM1 TXNRD2 EFEMP1 NAXE NSDHL TIMM8A RAC2 PPP1R7 APMAP CHDH BRK1 S100A11 PDLIM1 STT3A CLTB C8G MAP4 MRPL12 PPA2 NUTF2 TPD52L2 MT1X MAGOHB MBNL2 RPL19 HIBCH SNRNP200 S100A6 NHLRC2 TF COPS6 PAK2 LGALS3 CDC37 LAMTOR2 KARS1 CAST HNRNPM IFI16 ABHD14B ATP2A2 MYOF MZB1 RAB6A CRIP1 YAP1 HMGN4 AKR1A1 NDUFS2 DNAJC8 GRPEL1 GFUS SYNGR2 STAT3 UQCRH H1-3 MRPS14 SNAP23 SERPINB1 EIF2S1 EIF2S2 UQCRC2 PDHB TIAL1 BCLAF1 CYB5R1 HINT1 NUMA1 SNX3 S100B PCYT1A SPR DDB1 TUBB6 MRPL44 CD74 TBCA SAR1A SYNCRIP GMFB RBM12 DNPH1 TUBA1B SERPINA5 PSMA2 TXNL1 SCPEP1 SNRPE COL6A1 SDHB EIF4A3 EIF5 CMPK1 PDCD5 RAB3D SLC3A2 DNAJC9 NPEPPS AGA ATP5PF H1-4 ARPC1A PMPCA TMOD3 ADK CD81 SNRPC ANXA1 ATP5PB MCTS1 CA2 BAG2 RPL26 RBM4 RO60 COPS2 SGTA SOD1 COMT ANXA11 LRPAP1 UBXN1 SLC39A7 NDUFS8 MFGE8 MT-CO2 ARFIP1 IFI30 MGST1 CCDC124 GSTO1 RANGAP1 CD59 LRRFIP1 GRN KYNU LTF MX1 RPLP0 PSMD13 ADSL CPSF1 DCTPP1 CNN2 PRELP HSPH1 FBLN2 OCIAD2 EIF3M CHTOP CHCHD2 CLIC1 RAB21 CPSF7 AKR7A2 LIPE PLG ATP6V1F SRP19 RARS1 PSMC6 ARL6IP5 ILF3 SUGT1 SCCPDH EPRS1 CISD2 STT3B FAHD2A PSMF1 TBL2 DHX15 PSIP1 AOC3 HNRNPK HSPG2 QKI ATXN2L SMARCD2 CD276 JUP LAMTOR3 NARS1 TINAGL1 MTX2 ARPC2 ENSA STAT1 ALDH1A1 WARS1 FAH KDM3B CFI DNAJB6 DYNC1I2 H2BC21 TFAM TIMM8B REEP5 TMED4 HMGA1 ARPC1B GET3 FBN1 HLA-DRB1 CDH1 TPI1 RPLP2 ARF5 KHSRP EFHD2 ERP29 H2BC14 APRT SLC25A1 PSMB10 GNA11 COPA SRP68 CBR1 OTUB1 G3BP1 TMEM181 GGCT RUVBL1 ACAA2 SRSF7 XRCC6 FTL AEBP1 CDV3 CAND1 PAICS PALLD VDAC1 PTMS ERAP1 EIF3J PPP2R1A TST RPL18A PSMC5 ZNF207 LRP1 GIMAP4 RPS14 UBLCP1 RAB5A NUCLEOLIN NDUFB7 RPL23 YTHDF3 AP1B1 C3 SSR4 PHF5A HBA1 FH ACAT2 RPL6 PFN1 VWA1 SRSF3 METAP2 USP5 RPL27A FUS CPSF6 TCEA1 ALDH3A2 CAB39 NUP155 AHSA1 ATP5MG DPY30 PSMC1 OXCT1 ALDH5A1 HYOU1 CDK6 HSD17B12 JCHAIN APOA1 SRSF2 ACTN4 HDGF FAM120A GLRX SEC24C MAOA VCL MECP2 HARS1 CLTA RBMXL1 NPM3 RPSA SUSD2 ACY1 LRRC47 DCAKD ARL8B SND1 DNPEP MAP1S CLU AHSG ACSF2 BLVRA NPM1 ATP5F1D LIMA1 AK2 UQCRFS1 FN1 RPS26 RAB2A NIBAN2 ERH PSMB9 RAB5B SNRPD1 PSAP TCP1 SERPINC1 STOML2 TMT1A SLC4A1 PSMD8 SRP9 CCT6A DNAJB11 MPO NT5E APEH HBD PRMT5 ME2 COX5A MCM2 HDGFL2 ECH1 FTH1 CD44 GLO1 LMCD1 PSMD1 GATD3 ACAT1 CWC15 PSMD11 SAMM50 PPIL1 MAT2A KNG1 GRB2 PNP NNMT ISOC1 DPM1 NOP58 NAA10 HSPBP1 DCXR SFPQ H1-0 SRSF10 PIGK HSP90B1 DBN1 RBM3 PDHA1 CUL4B NCOA5 GDI1 GPX4 TUFM PTK7 HNRNPF RPL4 YBX1 KIF5B HNRNPA0 AHCY NEDD8 COPZ1 H1-5 PRPS1 RPS3A MRPS7 COA3 VBP1 XRCC5 KDM1A SARS2 IVD CISD1 GAA H4C1 DYNLL1 SLC25A11 FBP1 RAB5C TAPBP CHMP2A PCBD1 SUN2 RAC1 ACOX1 NDUFA13 COTL1 AMBP RCN3 SERPINB9 CYFIP1 GSTZ1 COL6A3 ALDH16A1 PRKAR1A COX4I1 GGH PEF1 PPME1 RBM8A DDX42 HDLBP TBL1XR1 BZW1 SNRNP40 F13A1 NNT CSNK1A1 SEPHS1 EIF3D SMPDL3B PREP ST13 IMMT UFD1 CTSD ALDH2 ALYREF OSGEP TRAPPC3 AGL SNRPN PGLS SRSF5 SLC25A6 ACSL3 EIF5B ATP6V1H TTR CLIC4 PCOLCE SLC75A1 UBA3 LSM3 CLPP PGRMC2 PRMT1 SRPRB CBR3 DYNLRB1 CTNNA1 TFG CAPN2 PLEKHO2 HDAC2 GDI2 APOE ILK ASL CAVIN1 BUB3 PCNA FLNA COPB2 FABP3 PLXDC2 NAMPT HLA-DQB1 GYG1 SH3BGRL3 OPA1 RPS27A VPS26B BDH2 SRI HSPA2 MFAP4 RAB8B LMAN1 APOD CSTA FKBP10 TRIM9 GALK1 RHOA H6PD PLOD3 NTPCR ESYT2 NUDT5 RARRES2 PCMT1 MPST PA2G4 OGFR NDUFV1 PSMD5 CRTAP FXR1 TIMM50 JPT2 STAT5A TCERG1 HSPA4 ASAH1 RNPS1 RSL1D1 WHAMM TSLIG3B CAPZB MYL9 FARSB DLST PSMD3 RAB7A CSK COX6C S100A16 GPD1 PRPF19 SRP72 CCT3 RPS10 PDLIM7 NDUFA12 MYH14 CTSB COL1A1 SCRN1 TGM2 UBA6 LGALS3BP PHPT1 ISOC2 HNRNPC SNRNP70 KPNB1 FGB MARS1 ERP44 MAGED2 CCT5 RPL23A TIMM44 NASP SEC23A ADIRF LSM8 CACYBP PPP2R2A RPS13 EIF1AX ACP2 UCHL5 ATP5ME METAP1 ACAD9 SPTBN1 PNPT1 SET EEF1D QARS1 SUMO2 EIF3F UFM1 CALD1 HPRT1 PTGR1 UQCRB RTRAF DBNL MRPS25 NME2 FDXR EPB41L2 PRPSAP2 NDUFA5 PTPA HLA-DRB3 BTF3 RPL10 COX6B1 SERPINA1 IDE HSD17B4 SELENBP1 RPL22 HSD17B10 PSMA7 ERMP1 YKT6 SEPTIN7 ANPEP IMPDH2 LYPLA1 TPM4 NSFL1C COPE VTN CYC1 RPS21 NQO1 NAPA HMGN1 DDX3X CAPN1 PON1 P4HB HPCAL1 ACO2 TSN IL4I1 ITGA6 RPL10A DDT LTBP2 PFDN6 MYO1B ATP6V1G1 CNDP2 STMN1 OGN SF3A3 TWF1 PHB2 NDUFC2 CAVIN3 ACTG1 CFL1 ACTR2 ANXA7 GC PRKAR2A MCM7 STRAP RPS27 ANP32B RBBP4 ATP5F1A ARRB1 PSPC1 RPLP1 NDUFS1 GPX3 PFDN5 SEC22B SRRT GUSB RTN4 RPL28 ADH1B EFHD1 YARS1 TYMP DLD HM13 DDX6 MYL6 SYNJ2BP BKGD ARL1 COL15A1 HSPE1 TACSTD2 CNPY4 RPN1 PDXDC1 CPQ TIMM13 TXNDC5 GLIPR2 MDK MDH1 CYB5R3 TALDO1 TOR1AIP1 RPN2 PRPF31 NMT1 ANXA2 RPS29 NDUFA9 TSTD1 SCARB2 COPS5 CEACAM1 RPL38 API5 SNRPB2 CBX5 HNRNPLL TKFC EIF3A EIF4G1 BOLA2 VDAC2 PGM2 RAB35 GMDS DPT PFDN2 SRPRA CAMK2D SLC25A24 GBE1 UBA2 NIT2 OLFML1 PSMB6 ADAR STX12 PDAP1 AIP MDH2 AKR1C3 CTSZ TRNT1 TARDBP RPA1 PHGDH EPPK1 ALDH18A1 TRADD PDIA6 CORO1C PSME2 SUB1 SCP2 CCAR1 TARS1 HNRNPDL DARS1 GSR RPL29 CUTA SEC63 P4HA1 ARL3 CTSA SEPTIN11 SARNP RMDN3 GLUD1 YLPM1 DDX39A DHRS7 DDRGK1 ESYT1 ANXA4 PAPSS1 CSE1L SUCLA2 TMSB10 ETF1 AP2A1 GNAI2 UBE2V2 SERPINF2 EEF1G SKP1 ATP1A1 HAT1 POLR2G SEC13 SYNM RUVBL2 FMOD ACSL1 RPS25 MOGS IDH3A ATP5MF WDR77 UGGT1 SNW1 SUPT16H RPL18 AARS1 UBE2K RPL3 DSTN CDC42 CRABP2 SF1 TCEAL5 SERPINA6 RCN1 TNC HNRNPD CYCS SH3GLB1 VAPB SSRP1 LCP1 TRAP1 ARHGDIB PABPN1 ANXA3 GALM FEN1 MVP CBX1 C4A TOMM70 ETFA TAGLN2 PTPN6 TPP1 SNRPF FASN PDCD4 RPRD1B ACTR1A LGMN U2AF2 TRA2A COPB1 NOP56 SQOR
Column: Table_1.XLSX-ACC_VS_TNBC-Gene_Name

Paper: PMC9366086 (part 2 of 2)
